Gene lists read by software from the paper's tables and supplementary files (Rummagene). Names were converted to human gene symbols, whatever the organism studied; row order is not kept.

Genes (8): ANK1, FN3K, GCK, HFE, HK1, MTNR1B, SPTA1, TMPRSS6
Column: supp_db10-0502_db100502Onlineappendix2.xls-Table_S2-Unnamed_1; supp_db10-0502_db100502Onlineappendix2.xls-Table_S3-Unnamed_1; supp_db10-0502_db100502Onlineappendix2.xls-Table_S4-Unnamed_1; supp_db10-0502_db100502Onlineappendix2.xls-Table_S6-Unnamed_3; zdb3229.nxml--Nearest_locus
Caption: Online Appendix

Paper: PMC2992787
